Paper: PMC5589800 (part 2 of 2)
Source: Rummagene, which extracts columns of genes from supplementary tables. Genes are given as human symbols even where the study used another organism, and not in the table's order.

Column: 41598_2017_11040_MOESM1_ESM.xlsx-Flag_SAINTq_Data-Prey
Caption: Supplementary Dataset
Genes (1452): AAR2, AARS1, AASDHPPT, ABCE1, ABCF1, ABI1, ABLIM1, ABRAXAS2, ACAA2, ACACA, ACADVL, ACAP2, ACAT1, ACBD3, ACLY, ACOT7, ACOT9, ACP1, ACSL3, ACTBL2, ACTN4, ACTR1A, ACTR1B, ADD1, ADRM1, ADSL, ADSS2, AFDN, AFG3L2, AGL, AGO2, AGPAT1, AGPS, AHCY, AHSA1, AIFM1, AIP, AK2, AKAP12, ALDH18A1, ALDH1B1, ALDH3A2, ALDH5A1, ALDOA, ALG1, ALYREF, AMBRA1, ANAPC16, ANKFY1, ANP32A, ANP32E, ANXA2, AP1B1, AP2B1, AP2M1, AP3B1, AP3D1, AP3M1, AP3S1, APC, APEX1, API5, APMAP, APRT, AQR, ARCN1, ARF4, ARF5, ARFGAP1, ARGLU1, ARHGDIA, ARL6IP4, ARL6IP5, ARPC4, ASNS, ASPH, ASPSCR1, ATAD3A, ATIC, ATP1A1, ATP1B3, ATP2A2, ATP2B1, ATP5F1A, ATP5F1B, ATP5F1C, ATP5F1D, ATP5ME, ATP5MF, ATP5MG, ATP5PB, ATP5PD, ATP5PO, ATP6V1A, ATP6V1B2, ATP6V1E1, ATP6V1G1, ATXN2, ATXN2L, AUP1, BABAM2, BACH1, BAG6, BAIAP2L1, BASP1, BAX, BCAP31, BCAS2, BCAT1, BCLAF1, BCS1L, BMS1, BOLA2B, BPTF, BRI3BP, BSG, BTF3, BTF3L4, BUB3, BUD31, BYSL, BZW2, C11orf58, C17orf75, C19orf53, C1QBP, C1orf35, C4B, CACYBP, CAD, CADPS2, CALD1, CALM3, CALR, CALU, CAMSAP3, CAND1, CANX, CAP1, CAP2, CAPNS1, CAPRIN1, CAPZA1, CAPZA2, CAPZB, CARM1, CAST, CBR1, CC2D1A, CCAR1, CCAR2, CCDC124, CCDC22, CCDC47, CCDC59, CCNB1, CCNK, CCNT1, CCT2, CCT3, CCT4, CCT5, CCT6A, CCT7, CCT8, CD2AP, CD2BP2, CDC23, CDC37, CDC42, CDC5L, CDC73, CDK1, CDK12, CDK2AP1, CDK5RAP3, CDK9, CDKAL1, CDKN1A, CDKN2AIP, CDV3, CEP170, CFL1, CHAF1B, CHAMP1, CHCHD1, CHCHD2, CHCHD3, CHD4, CHERP, CHMP4B, CIAO2B, CIRBP, CIRSR, CKAP2, CKAP4, CKAP5, CKB, CLASP1, CLASP2, CLCC1, CLGN, CLIC1, CLINT1, CLIP1, CLNS1A, CLPP, CLPTM1L, CLPX, CLTC, CMAS, CMBL, CMPK1, CNIH4, CNN3, CNOT1, CNOT3, CNPY2, COA6, COPA, COPB1, COPB2, COPE, COPG1, COPG2, COPRS, COPS2, COPS3, COPS4, COPS5, COPS6, COPS7B, COPS8, COPZ1, CORO1C, COX17, CPNE1, CPS1, CPSF6, CPSF7, CPVL, CRK, CS, CSDE1, CSE1L, CSNK1A1, CSNK1E, CSNK2A2, CSNK2B, CSRP2, CSTF1, CSTF2, CSTF3, CTNNB1, CTNNBL1, CTPS1, CTTN, CUL1, CUL2, CUL3, CUL4B, CUL5, CUTA, CWC15, CWC25, CYB5R3, CYCS, CYFIP1, CYFIP2, DAD1, DAP3, DARS1, DARS2, DAZAP1, DBNL, DBR1, DCAF1, DCAF7, DCD, DCTN1, DCTN2, DCTN4, DCTPP1, DCUN1D1, DCUN1D5, DDA1, DDB1, DDOST, DDX1, DDX17, DDX20, DDX21, DDX23, DDX3X, DDX41, DDX42, DDX46, DDX5, DDX50, DDX56, DDX6, DEK, DFFA, DHX15, DHX16, DHX38, DHX40, DHX57, DHX9, DIABLO, DIAPH1, DIAPH3, DIDO1, DNAJA1, DNAJA2, DNAJA3, DNAJB1, DNAJB11, DNAJC10, DNAJC7, DNAJC8, DNM1L, DNM2, DNMT1, DONSON, DPCD, DPM3, DPYSL2, DPYSL3, DRG1, DRG2, DSG2, DTL, DUT, DYNC1H1, DYNC1I2, DYNC1LI1, DYNC1LI2, DYNLT1, E2F7, EBP, ECH1, ECHS1, ECPAS, EDC4, EDF1, EEF1A1, EEF1A2, EEF1B2, EEF1D, EEF1E1, EEF1G, EEF2, EFTUD2, EGLN1, EIF1, EIF2A, EIF2B2, EIF2B4, EIF2S1, EIF2S2, EIF2S3, EIF3A, EIF3B, EIF3C, EIF3D, EIF3E, EIF3F, EIF3G, EIF3H, EIF3I, EIF3J, EIF3K, EIF3L, EIF3M, EIF4A1, EIF4A3, EIF4B, EIF4EBP2, EIF4G1, EIF4G2, EIF4H, EIF5, EIF5A, EIF5B, EIF6, ELOB, ELOC, ELP1, ELP2, ELP3, EMD, EML4, ENAH, ENO1, ENY2, EPB41, EPB41L2, EPB41L3, EPRS1, EPS15, ERGIC2, ERH, ERO1A, ESYT1, ESYT2, ETF1, ETFA, ETFDH, EWSR1, EXOC4, EXOSC4, EXOSC6, EXOSC8, EZR, FAF2, FAM133B, FAM32A, FANCD2, FANCI, FARSA, FARSB, FASN, FBL, FBXO21, FDFT1, FECH, FEN1, FGF2, FIP1L1, FKBP1A, FKBP3, FKBP4, FKBP5, FKBP8, FLII, FLNA, FLNB, FRG1, FSAF1, FUBP1, FUS, FXR2, G3BP1, G3BP2, GANAB, GAPDH, GAPVD1, GART, GATAD2B, GATD3, GBF1, GCN1, GDI2, GEMIN5, GET4, GID8, GIGYF2, GLO1, GLOD4, GLUD1, GLUL, GMPS, GNAS, GNL3, GNL3L, GNPAT, GOLGA5, GPATCH1, GPATCH8, GPD2, GPHN, GPI, GPS1, GPX1, GRWD1, GSPT1, GTF2F1, GTF2I, GTF3C5, GUF1, H1-10, H1-2, H4C14, HACD3, HADH, HADHA, HARS1, HAT1, HAUS5, HAUS6, HAUS7, HAX1, HCFC1, HDAC1, HDAC2, HDGF, HDGFL3, HDLBP, HEXIM1, HINT1, HINT2, HIP1R, HK1, HMGA1, HMGB1, HMGB2, HMGB3, HMGN1, HMGN2, HMOX2, HNRNPA0, HNRNPA1, HNRNPA2B1, HNRNPA3, HNRNPAB, HNRNPD, HNRNPF, HNRNPH1, HNRNPH2, HNRNPK, HNRNPM, HNRNPR, HNRNPU, HNRNPUL1, HP1BP3, HPRT1, HSD17B10, HSD17B12, HSD17B4, HSP90AA1, HSP90AB1, HSP90B1, HSPA1B, HSPA2, HSPA4, HSPA4L, HSPA5, HSPA6, HSPA8, HSPA9, HSPD1, HSPH1, HTATSF1, HUWE1, HYOU1, HYPK, IBA57, IDH3A, IGF2BP1, IGF2BP3, IK, IKBIP, ILF2, ILF3, IMPDH2, INF2, IPO5, IPO7, IPO8, IQGAP1, IQGAP2, IRF2BP1, IRS4, ISYNA1, ITGB1, IVNS1ABP, IWS1, JAGN1, JPT1, KARS1, KATNAL2, KCTD12, KCTD17, KCTD5, KDM1A, KDM3B, KHDRBS1, KHSRP, KIF11, KIF2C, KIF4A, KIF5B, KIF5C, KIFBP, KIFC1, KLC1, KLC2, KNL1, KPNA1, KPNA2, KPNA3, KPNB1, KRT1, KRT10, KRT18, KRT19, KRT2, KRT8, KRT9, LAMC1, LAMP1, LAMTOR1, LARP1, LARP7, LARS1, LASP1, LCP1, LDHA, LDHB, LETM1, LGALS3, LIG3, LMAN1, LONP1, LPCAT1, LRBA, LRPPRC, LRRC47, LRRC59, LRRFIP1, LRRFIP2, LSM12, LSM14A, LSM2, LSM3, LSM4, LSM5, LSM6, LSM8, LUC7L, LUC7L2, LUC7L3, LYAR, MACF1, MAD1L1, MAGED2, MAP1B, MAP3K7, MAP4, MAP7, MAPK1IP1L, MAPRE1, MAPRE2, MARCKS, MARCKSL1, MAT2A, MATR3, MBD3, MCCC1, MCCC2, MCM2, MCM3, MCM4, MCM5, MCM6, MCM7, MCTS1, MDH1, MDH2, ME2, MEPCE, MFAP1, MLF2, MMGT1, MMS19, MOB1A, MOGS, MORC2, MORC3, MORF4L1, MORF4L2, MPLKIP, MRE11, MRFAP1, MRPL12, MRPL14, MRPL28, MRPL44, MRPL54, MRPS12, MRPS14, MRPS16, MRPS18B, MRPS21, MRPS22, MRPS23, MRPS26, MRPS27, MRPS31, MRPS34, MRPS35, MRPS7, MSH2, MSH6, MSI2, MSN, MT-ATP6, MTA1, MTA2, MTAP, MTDH, MTHFD1, MTHFD1L, MTMR14, MTPN, MTREX, MTRFR, MYBBP1A, MYCBP, MYH10, MYH14, MYH9, MYL6, MYO6, NAA10, NAA15, NACA, NAP1L1, NAP1L4, NARS1, NASP, NCAPD2, NCAPD3, NCAPG, NCAPH, NCAPH2, NCBP1, NCKAP1, NDUFA5, NDUFAF2, NDUFS2, NDUFS3, NDUFS8, NEK9, NELFA, NELFB, NELFCD, NELFE, NKAP, NKAPD1, NME1, NME1-NME2, NOLC1, NONO, NOP2, NOP58, NOSIP, NOTCH2, NPLOC4, NPM1, NPM3, NRDE2, NSDHL, NSF, NSFL1C, NSMCE3, NSRP1, NSUN2, NT5C2, NT5DC2, NTPCR, NUCB2, NUCLEOLIN, NUDC, NUDT21, NUFIP2, NUP107, NUP133, NUP153, NUP155, NUP205, NUP214, NUP58, NUP93, NUSAP1, NWD2, OAT, OGA, OGT, OIP5, OLA1, OPA1, ORC5, OSBPL8, OTUD4, OXCT1, P4HA1, P4HB, PA2G4, PABPC1, PAF1, PAFAH1B2, PAFAH1B3, PAICS, PAK2, PAK4, PARK7, PARP1, PAWR, PAXBP1, PBRM1, PCBP1, PCBP2, PCNA, PCNP, PCNT, PDAP1, PDCD2L, PDCD5, PDCD6, PDCD6IP, PDCL3, PDIA3, PDIA4, PDIA6, PDLIM1, PDRG1, PDS5A, PDXK, PDZD11, PEBP1, PEG10, PELO, PEX14, PFAS, PFDN2, PFDN4, PFDN5, PFDN6, PFKFB3, PFKL, PFKP, PFN1, PFN2, PGAM1, PGAM5, PGD, PGK1, PGRMC1, PHF6, PHGDH, PI4KA, PIN4, PIP5K1A, PKM, PLD3, PLEC, PLP2, PMPCB, PNKP, PNP, POLA1, POLA2, POLD1, POLDIP2, POLDIP3, POLR2A, POLR2B, POLR2C, POLR2E, POLR2H, POLR2L, POLR3A, POLR3C, POP1, POP4, PPA1, PPAT, PPIA, PPIB, PPIF, PPIG, PPIL3, PPIL4, PPM1A, PPM1B, PPM1G, PPOX, PPP1CA, PPP1CB, PPP1CC, PPP1R10, PPP1R12A, PPP1R7, PPP2R1A, PPP2R2A, PPP4C, PPP4R2, PPP4R3A, PPP5C, PPP6R3, PQBP1, PRAF2, PRC1, PRDX1, PRDX2, PRDX3, PRDX5, PRDX6, PRIM2, PRKAR1A, PRKAR2A, PRKCI, PRKCSH, PRKDC, PRMT1, PRMT5, PRP4K, PRPF19, PRPF31, PRPF38A, PRPF38B, PRPF4, PRPF40A, PRPF6, PRPF8, PRPS2, PRPSAP1, PRPSAP2, PRRC1, PRRC2A, PRRC2B, PRRC2C, PSIP1, PSMA1, PSMA2, PSMA3, PSMA4, PSMA5, PSMA6, PSMA7, PSMB1, PSMB2, PSMB3, PSMB4, PSMB5, PSMB6, PSMB7, PSMC1, PSMC2, PSMC3, PSMC4, PSMC5, PSMC6, PSMD1, PSMD11, PSMD12, PSMD13, PSMD14, PSMD2, PSMD3, PSMD4, PSMD6, PSMD7, PSMD8, PSME1, PSME3, PSME4, PSMG1, PSPC1, PTBP1, PTCD3, PTGES3, PTMA, PTPN1, PTPN18, PTRH2, PUF60, PURB, PYCR2, PYM1, QPCT, QPCTL, RAB10, RAB11B, RAB11FIP1, RAB1A, RAB1B, RAB21, RAB2A, RAB3GAP1, RAB3GAP2, RAB3IP, RAB5C, RAB7A, RAB8A, RABGAP1, RABL6, RACGAP1, RACK1, RAD50, RAN, RANBP1, RANBP2, RANGAP1, RARS1, RAVER1, RBBP6, RBIS, RBM10, RBM15, RBM17, RBM25, RBM26, RBM27, RBM3, RBM39, RBM4, RBMX2, RBX1, RCC2, RCN2, RCOR1, RDH11, RDX, RECQL, REPS1, RFC1, RFC2, RFC3, RFC4, RIOK1, RNF126, RNF20, RNF40, RNH1, RNPEP, RNPS1, RO60, ROCK1, RP9, RPA1, RPA3, RPAP3, RPL10, RPL10A, RPL11, RPL12, RPL13, RPL14, RPL15, RPL17, RPL18, RPL19, RPL21, RPL22, RPL23, RPL23A, RPL24, RPL27, RPL27A, RPL28, RPL29, RPL3, RPL31, RPL34, RPL35, RPL37A, RPL38, RPL4, RPL5, RPL6, RPL7, RPL7A, RPL8, RPL9, RPLP0, RPLP1, RPLP2, RPN1, RPN2, RPP30, RPP38, RPRD2, RPS10, RPS12, RPS13, RPS14, RPS15, RPS16, RPS17, RPS18, RPS19, RPS2, RPS20, RPS21, RPS23, RPS24, RPS25, RPS26, RPS27, RPS28, RPS29, RPS3, RPS3A, RPS4X, RPS5, RPS6, RPS7, RPS8, RPS9, RPSA, RRM1, RRM2, RRP1, RRP12, RRP15, RRP1B, RSL1D1, RSRC2, RSU1, RTCB, RTN3, RTN4, RTRAF, RUVBL1, RUVBL2, S100A10, S100A11, SAE1, SAMHD1, SAP30BP, SAR1A, SARNP, SARS2, SART1, SART3, SBF1, SCAF4, SCAMP2, SCAMP3, SCFD1, SDE2, SDF2L1, SDHA, SEC13, SEC22B, SEC23A, SEC23IP, SEC24B, SEC24C, SEC31A, SEC61A1, SEC61B, SEC63, SENP8, SERBP1, SERF2, SET, SF1, SF3A1, SF3A3, SF3B1, SF3B2, SF3B3, SF3B4, SF3B6, SFN, SFPQ, SGPL1, SGTA, SH3GLB1, SH3GLB2, SHMT2, SHROOM1, SHTN1, SKIC2, SKIC3, SKIC8, SKP1, SLAIN2, SLC1A5, SLC25A11, SLC25A3, SLC25A5, SLC3A2, SLC4A1AP, SLC7A5, SLIRP, SLK, SLU7, SMARCA4, SMARCAD1, SMARCC2, SMARCD1, SMARCE1, SMC1A, SMC2, SMC3, SMC4, SMCHD1, SMN2, SMU1, SND1, SNRNP200, SNRNP27, SNRNP40, SNRNP70, SNRPA, SNRPA1, SNRPC, SNRPD1, SNRPD2, SNRPD3, SNRPE, SNRPF, SNW1, SNX9, SOCS2, SON, SP1, SPAG9, SPC24, SPIN1, SPINDOC, SREK1, SREK1IP1, SRI, SRP14, SRP19, SRP54, SRP68, SRP72, SRP9, SRPK1, SRPRA, SRPRB, SRRM1, SRRM2, SRRT, SRSF1, SRSF11, SRSF2, SRSF3, SRSF4, SRSF6, SSB, SSBP1, SSR4, SSRP1, ST13, STAG2, STAM, STAU1, STEEP1, STIM1, STIP1, STK38, STK38L, STMN1, STMN2, STRAP, STT3A, STUB1, STX7, SUB1, SUGP1, SUGT1, SUPT16H, SUPT4H1, SUPT5H, SUPT6H, SYAP1, SYNCRIP, SYNJ1, TAB1, TAB2, TAB3, TACC3, TAF15, TAGLN2, TARDBP, TARS1, TASOR, TBC1D10B, TBC1D15, TBC1D4, TBC1D5, TBCA, TBCB, TCEAL4, TCERG1, TCOF1, TCP1, TDRD6, TERF2IP, TES, TEX264, TFG, TFIP11, TFRC, THOC2, THRAP3, THUMPD1, TIMM13, TIMM44, TIMM50, TJP1, TJP2, TKT, TLE3, TLN1, TMA16, TMA7, TMED10, TMEM109, TMEM33, TMOD3, TMPO, TMSB10, TMX1, TNPO1, TNPO3, TNRC6B, TOMM34, TOP1, TOR1AIP1, TOX4, TPD52, TPD52L2, TPI1, TPM2, TPM3, TPM4, TPP2, TPR, TPX2, TRAP1, TRAPPC6B, TRIM21, TRIM25, TRIM28, TRIM65, TRIO, TRIR, TRMT1, TRMT10C, TRMT112, TSLIG3A, TSLIG3B, TSR1, TTF2, TTLL12, TUBB, TUBB2A, TUBB3, TUBB4B, TUBB6, TUBGCP2, TUFM, TXLNA, TXLNG, TXN, TXNDC12, TXNL1, U2AF1, U2AF2, U2SURP, UBA1, UBA2, UBAP2L, UBE2L3, UBE2M, UBE2N, UBL4A, UBQLN2, UBR4, UBXN4, UCHL1, UCHL3, UCHL5, UFD1, UFL1, UIMC1, UPF2, UPF3B, USO1, USP10, USP11, USP14, USP15, USP39, USP48, USP5, USP7, USP9X, UTP15, VAC14, VARS1, VARS2, VASP, VAT1, VBP1, VCL, VCP, VIM, VIRMA, VMP1, VPS18, VPS29, VPS35, VPS41, VPS53, VRK1, VWA8, WAC, WAPL, WARS1, WASF2, WASHC1, WASHC4, WBP11, WDHD1, WDR62, WDR77, WDR82, WDTC1, WRNIP1, WTAP, XPO1, XPO5, XPO7, XPOT, XRCC1, XRCC5, XRCC6, XRN2, YARS1, YBX1, YBX3, YTHDF2, YWHAB, YWHAE, YWHAG, YWHAH, YWHAQ, YWHAZ, YY1, ZC3H13, ZC3H15, ZC3H18, ZC3H4, ZCCHC17, ZFP91, ZFYVE16, ZNF207, ZNF598, ZNF706, ZRANB2, ZW10, ZYX

Column: 41598_2017_11040_MOESM1_ESM.xlsx-Flag_SAINTq_Data-Prey_1
Caption: Supplementary Dataset
Genes (1612): AAR2, AARS1, AARS2, AASDHPPT, ABCE1, ABCF1, ABCF2, ABI1, ABLIM1, ABRAXAS2, ACAA2, ACACA, ACADVL, ACAP2, ACAT1, ACAT2, ACBD3, ACIN1, ACLY, ACOT7, ACOT8, ACP1, ACSL3, ACSL4, ACTBL2, ACTN4, ACTR1A, ACTR1B, ACTR2, ADRM1, ADSL, ADSS2, AFDN, AFG3L2, AGL, AGPS, AHCY, AHSA1, AIFM1, AIMP1, AIP, AK2, AKAP12, AKT2, ALDH18A1, ALDH1B1, ALDH3A2, ALDH5A1, ALDH7A1, ALDOA, ALDOC, ALYREF, AMBRA1, ANGEL2, ANKFY1, ANP32E, ANXA2, ANXA5, AP1B1, AP1M1, AP2M1, AP3B1, AP3D1, AP3M1, AP3S1, APEX1, API5, APMAP, APRT, AQR, ARAF, ARCN1, ARF4, ARF5, ARFGAP1, ARFGAP2, ARGLU1, ARHGDIA, ARL1, ARL6IP4, ARL6IP5, ARPC4, ASNS, ASPH, ASPSCR1, ATIC, ATP1A1, ATP1B3, ATP2A2, ATP5F1A, ATP5F1B, ATP5F1C, ATP5F1D, ATP5ME, ATP5MF, ATP5MG, ATP5MK, ATP5PB, ATP5PD, ATP5PO, ATP6V1A, ATP6V1B2, ATP6V1E1, ATP6V1G1, ATXN10, ATXN2L, AUP1, AURKB, BABAM1, BACH1, BAG2, BAG3, BAG6, BAIAP2L1, BASP1, BAX, BCAP31, BCAS2, BCAT1, BCLAF1, BCS1L, BID, BLM, BMS1, BOLA2B, BRI3BP, BRIX1, BSG, BTAF1, BTF3, BUB3, BUD31, BYSL, BZW2, C11orf58, C19orf53, C1QBP, C1orf174, C1orf35, C4B, CACYBP, CAD, CALD1, CALM3, CALR, CALU, CAMK2D, CAMSAP3, CAND1, CANX, CAP1, CAP2, CAPN2, CAPNS1, CAPRIN1, CAPZA1, CAPZA2, CAPZB, CARM1, CASK, CAST, CBLL1, CBR1, CBS, CC2D1A, CCAR1, CCAR2, CCDC117, CCDC124, CCDC22, CCDC47, CCDC50, CCDC59, CCDC6, CCNB1, CCNK, CCNL1, CCNT1, CCT2, CCT3, CCT4, CCT5, CCT6A, CCT7, CCT8, CD2AP, CD2BP2, CDC23, CDC37, CDC42, CDC5L, CDC7, CDC73, CDK1, CDK12, CDK2, CDK2AP1, CDK9, CDKAL1, CDKN1A, CDKN2A, CDKN2AIP, CDS2, CDT1, CDV3, CEP170, CFAP20, CFL1, CHAF1B, CHCHD1, CHCHD2, CHCHD3, CHD4, CHD8, CHERP, CHMP4B, CHORDC1, CIAO2B, CIRBP, CIRSR, CKAP4, CKAP5, CKB, CLASP1, CLASP2, CLCC1, CLGN, CLIC1, CLINT1, CLIP1, CLNS1A, CLPB, CLPP, CLPTM1L, CLPX, CLTC, CMAS, CMBL, CMPK1, CNIH4, CNN2, CNN3, CNOT1, CNOT3, CNP, CNPY2, COA6, COMMD9, COPA, COPB1, COPB2, COPE, COPG1, COPG2, COPRS, COPS2, COPS3, COPS4, COPS5, COPS6, COPS7A, COPS7B, COPS8, CORO1C, COX17, COXFA4, CP, CPD, CPNE1, CPS1, CPSF6, CPSF7, CPVL, CS, CSDE1, CSE1L, CSNK1A1, CSNK1E, CSNK2A1, CSNK2A2, CSNK2B, CSRP2, CSTB, CSTF1, CSTF2, CSTF3, CTNNB1, CTNNBL1, CTNND1, CTPS1, CTTN, CUL2, CUL3, CUL4A, CUL4B, CUL5, CUTA, CWC25, CYB5R3, CYCS, CYFIP1, CYRIB, DAD1, DARS1, DARS2, DBNL, DBR1, DCAF1, DCAF11, DCAF7, DCTN1, DCTN2, DCTN4, DCTPP1, DCUN1D5, DDA1, DDB1, DDOST, DDX1, DDX17, DDX20, DDX21, DDX23, DDX3X, DDX41, DDX42, DDX46, DDX49, DDX5, DDX56, DDX6, DEK, DFFA, DGKE, DHX15, DHX16, DHX30, DHX35, DHX38, DHX40, DHX57, DHX9, DIABLO, DIAPH1, DIAPH3, DIDO1, DIS3, DKC1, DLD, DLG1, DMAP1, DNAAF5, DNAJA1, DNAJA2, DNAJA3, DNAJB1, DNAJB11, DNAJC10, DNAJC19, DNAJC7, DNAJC8, DNAJC9, DNM1L, DNM2, DNMT1, DPCD, DPP9, DPYSL2, DPYSL3, DPYSL5, DRG1, DRG2, DTL, DUT, DYNC1H1, DYNC1I2, DYNC1LI1, DYNC1LI2, DYNLT1, E2F7, EBP, ECH1, ECHS1, ECI2, ECPAS, EDC4, EDF1, EEF1A1, EEF1A2, EEF1B2, EEF1D, EEF1E1, EEF1G, EEF2, EFTUD2, EGLN1, EIF1, EIF2B2, EIF2B4, EIF2B5, EIF2S1, EIF2S2, EIF2S3, EIF3A, EIF3B, EIF3D, EIF3E, EIF3F, EIF3G, EIF3H, EIF3I, EIF3J, EIF3K, EIF3L, EIF3M, EIF4A1, EIF4A3, EIF4B, EIF4E, EIF4EBP2, EIF4ENIF1, EIF4G1, EIF4G2, EIF4H, EIF5, EIF5A, EIF5B, EIF6, ELOB, ELOC, ELP1, ELP2, ELP3, EMD, EML4, EMSY, ENAH, ENO1, ENY2, EPB41, EPB41L2, EPB41L3, EPRS1, EPS15, ERGIC2, ERH, ERO1A, ERO1B, ERP29, ESYT1, ESYT2, ETF1, ETFA, ETFB, EWSR1, EXOC2, EXOC4, EXOC6, EXOC7, EXOSC6, EXOSC8, EZR, FAF2, FAM32A, FANCD2, FANCI, FARSA, FARSB, FASN, FASTKD5, FBL, FBXO21, FDFT1, FECH, FEN1, FGF2, FHL1, FIP1L1, FKBP1A, FKBP3, FKBP4, FKBP5, FKBP8, FLII, FLNA, FLNB, FNTA, FRG1, FTO, FUBP1, FUNDC1, FUS, G3BP1, G6PD, GANAB, GAPDH, GAPVD1, GART, GATAD2B, GATD3, GCN1, GDI2, GEMIN5, GET3, GFPT1, GID8, GIGYF2, GINS1, GLMN, GLO1, GLOD4, GLRX3, GLUD1, GLUL, GMNN, GMPS, GNAS, GNG12, GNL3, GNL3L, GOPC, GOT1, GPATCH1, GPATCH8, GPD2, GPHN, GPI, GPN1, GPS1, GPX1, GRWD1, GSPT1, GTF2B, GTF2F1, GTF2I, GTPBP1, GTPBP3, GUF1, H1-0, H1-10, H1-2, H4C14, HACD3, HACL2, HADH, HADHA, HADHB, HARS1, HAS1, HAT1, HAX1, HCFC1, HDAC1, HDAC2, HDGF, HDGFL3, HDHD5, HDLBP, HEXIM1, HIGD1A, HINT1, HIP1R, HIRIP3, HK1, HMGA1, HMGB1, HMGB2, HMGB3, HMGN1, HMGN2, HNRNPA0, HNRNPA1, HNRNPA2B1, HNRNPA3, HNRNPAB, HNRNPD, HNRNPF, HNRNPH1, HNRNPK, HNRNPL, HNRNPM, HNRNPR, HNRNPU, HNRNPUL1, HOOK3, HPRT1, HSBP1, HSD17B10, HSD17B12, HSD17B4, HSDL2, HSP90AA1, HSP90AB1, HSP90B1, HSPA1B, HSPA2, HSPA4, HSPA4L, HSPA5, HSPA6, HSPA8, HSPA9, HSPD1, HSPE1, HSPH1, HTATSF1, HUWE1, HYOU1, HYPK, IARS1, IARS2, IBA57, IDH3A, IDH3B, IGF2BP1, IK, IKBIP, ILF2, ILF3, IMPDH1, IMPDH2, INF2, INIP, INTS2, INTS3, IPO4, IPO5, IPO7, IPO8, IQGAP1, IQGAP2, IRAG1, IRF2BP1, IRS4, ISYNA1, ITGB1, ITPA, IVNS1ABP, IWS1, JAGN1, JPT1, KARS1, KATNAL2, KCTD12, KCTD5, KDM1A, KDM3B, KHDRBS1, KHSRP, KIF11, KIF2A, KIF2C, KIF4A, KIF5B, KIFBP, KIFC1, KLC1, KLC2, KLC4, KPNA1, KPNA2, KPNA3, KPNA4, KPNB1, KRT1, KRT10, KRT18, KRT19, KRT2, KRT5, KRT8, KRT9, KTN1, LAGE3, LAMP1, LANCL2, LAP3, LARP1, LARP4, LARP4B, LARP7, LARS1, LAS1L, LASP1, LCP1, LDHA, LDHB, LEO1, LETM1, LGALS3, LIG1, LIMD1, LMAN1, LNPEP, LONP1, LPCAT1, LRBA, LRPPRC, LRRC47, LRRC59, LRRFIP1, LRRFIP2, LRWD1, LSM12, LSM14A, LSM2, LSM3, LSM4, LSM5, LTN1, LUC7L, LUC7L2, LUC7L3, LYAR, MACF1, MAGED2, MANF, MAP1B, MAP3K7, MAP4, MAP7, MAP7D2, MAPK1IP1L, MAPRE1, MAPRE2, MARCKS, MARCKSL1, MASTL, MAT2A, MAT2B, MATR3, MBD3, MCCC1, MCM2, MCM3, MCM4, MCM5, MCM6, MCM7, MCMBP, MCTS1, MDH1, MDH2, MDN1, ME2, MEPCE, METTL3, MFAP1, MFN1, MKI67, MLEC, MLF2, MLLT11, MMS19, MOGS, MORC2, MORC3, MORF4L1, MORF4L2, MRFAP1, MRPL12, MRPL14, MRPL44, MRPL45, MRPS18B, MRPS21, MRPS22, MRPS26, MRPS27, MRPS31, MRPS35, MSH2, MSH6, MSI2, MSN, MTA1, MTA2, MTDH, MTHFD1, MTHFD1L, MTMR14, MTPAP, MTPN, MTREX, MTRFR, MYBBP1A, MYCBP, MYH10, MYH14, MYH9, MYL6, MYO6, NAA10, NAA15, NAA50, NACA, NAP1L1, NAP1L4, NAPA, NARS1, NASP, NCAPD2, NCAPD3, NCAPG, NCAPG2, NCAPH, NCAPH2, NCBP1, NCLN, NDUFA5, NDUFA9, NDUFAF2, NDUFAF3, NDUFAF4, NDUFS2, NDUFS3, NDUFS8, NEK9, NELFA, NELFB, NELFCD, NELFE, NIPSNAP1, NIPSNAP2, NKAP, NME1, NME1-NME2, NMT1, NOLC1, NONO, NOP2, NOP58, NOSIP, NPEPPS, NPLOC4, NPM1, NPM3, NRDC, NRDE2, NSDHL, NSFL1C, NSMCE3, NSRP1, NSUN2, NT5C2, NT5DC2, NTPCR, NUBP2, NUCB1, NUCB2, NUCKS1, NUCLEOLIN, NUDC, NUDT21, NUFIP2, NUP133, NUP153, NUP155, NUP205, NUP214, NUP50, NUP54, NUP62, NUP93, NUSAP1, NXN, OAT, OGT, OLA1, OPA1, ORC5, OSBPL11, OSBPL9, OTUD4, OXCT1, P4HA1, P4HB, PA2G4, PABPC1, PABPN1, PAF1, PAFAH1B2, PAFAH1B3, PAICS, PAK2, PAK4, PARK7, PARP1, PAWR, PAXBP1, PCBP1, PCBP2, PCF11, PCGF5, PCNA, PDAP1, PDCD2L, PDCD5, PDCD6, PDCD6IP, PDCL3, PDHB, PDIA3, PDIA4, PDIA6, PDLIM1, PDLIM5, PDRG1, PDS5A, PDXDC1, PDXK, PEBP1, PEG10, PELO, PFAS, PFDN2, PFDN4, PFDN5, PFDN6, PFKFB3, PFKL, PFKM, PFKP, PFN1, PFN2, PGAM1, PGAM5, PGD, PGK1, PGRMC1, PGRMC2, PHB2, PHF6, PHGDH, PIGK, PIK3R1, PIN1, PIN4, PIP5K1A, PKM, PLD3, PLEC, PLIN3, PLK1, PLOD1, PLPBP, PLS3, PMPCA, PMPCB, PNKP, PNMA2, PNO1, PNP, POLA1, POLA2, POLD1, POLDIP2, POLDIP3, POLE3, POLR2A, POLR2B, POLR2C, POLR2E, POLR2H, POLR3A, POP1, POP4, PPA1, PPA2, PPAT, PPIA, PPIB, PPIF, PPIL4, PPM1A, PPM1B, PPM1G, PPOX, PPP1CA, PPP1CB, PPP1CC, PPP1R10, PPP1R12A, PPP1R7, PPP2R1A, PPP2R2A, PPP4C, PPP4R2, PPP4R3A, PPP5C, PPP6R1, PPP6R3, PQBP1, PRAF2, PRC1, PRDX1, PRDX2, PRDX3, PRDX6, PREPL, PRIM1, PRIM2, PRKAR1A, PRKAR2A, PRKCI, PRKCSH, PRKDC, PRMT1, PRMT5, PRPF19, PRPF31, PRPF38A, PRPF38B, PRPF40A, PRPF6, PRPF8, PRPSAP1, PRPSAP2, PRRC1, PRRC2A, PRRC2B, PRXL2A, PSAT1, PSIP1, PSMA1, PSMA2, PSMA3, PSMA4, PSMA5, PSMA6, PSMA7, PSMB1, PSMB2, PSMB3, PSMB4, PSMB5, PSMB6, PSMB7, PSMC1, PSMC2, PSMC3, PSMC4, PSMC5, PSMC6, PSMD1, PSMD11, PSMD12, PSMD13, PSMD14, PSMD2, PSMD3, PSMD4, PSMD6, PSMD7, PSMD8, PSME1, PSME2, PSME3, PSMG1, PSPC1, PTBP1, PTGES3, PTMA, PTMS, PTOV1, PTPN11, PTRH2, PUF60, PUM1, PURA, PURB, PVR, PYCR2, PYM1, QPCT, QPCTL, RAB10, RAB11FIP1, RAB18, RAB1A, RAB1B, RAB21, RAB29, RAB2A, RAB3GAP1, RAB3GAP2, RAB3IP, RAB5A, RAB5C, RAB6A, RAB7A, RAB8A, RABGAP1, RABL6, RACGAP1, RACK1, RAD50, RAE1, RAN, RANBP1, RANBP2, RANBP3, RANGAP1, RARS1, RAVER1, RBBP7, RBIS, RBM10, RBM17, RBM22, RBM25, RBM26, RBM27, RBM3, RBM39, RBM4, RBM6, RBM8A, RBMX2, RBX1, RCC2, RCN1, RCN2, RCOR1, RCOR3, RDH11, RDX, RECQL, REPS1, RFC2, RFC3, RFC4, RFC5, RHOA, RING1, RIOK1, RNF126, RNF20, RNF40, RNPEP, RNPS1, RO60, ROCK1, RP9, RPA1, RPA2, RPA3, RPAP3, RPL10, RPL11, RPL12, RPL13, RPL13A, RPL14, RPL15, RPL17, RPL18, RPL19, RPL21, RPL22, RPL23, RPL23A, RPL24, RPL27, RPL27A, RPL28, RPL29, RPL3, RPL31, RPL34, RPL35, RPL37A, RPL38, RPL4, RPL5, RPL6, RPL7, RPL7A, RPL8, RPL9, RPLP0, RPLP1, RPLP2, RPN1, RPN2, RPRD1B, RPRD2, RPS10, RPS12, RPS13, RPS14, RPS15, RPS15A, RPS16, RPS17, RPS18, RPS19, RPS2, RPS20, RPS21, RPS23, RPS24, RPS25, RPS26, RPS27, RPS28, RPS29, RPS3, RPS3A, RPS4X, RPS5, RPS6, RPS7, RPS8, RPS9, RPSA, RRM1, RRM2, RRP1, RRP15, RRP1B, RSL1D1, RSRC2, RTCB, RTN1, RTN3, RTN4, RTRAF, RUFY1, RUVBL1, RUVBL2, S100A10, S100A11, SACM1L, SAE1, SAMHD1, SAP30BP, SAR1A, SARNP, SARS2, SART1, SART3, SCAF4, SCAF8, SCAMP1, SCAMP2, SCAMP3, SCCPDH, SCFD1, SCML1, SCML2, SCO2, SCOC, SCRIB, SCYL2, SDE2, SDF2, SDF2L1, SDF4, SDHA, SEC13, SEC22B, SEC23A, SEC23B, SEC23IP, SEC24B, SEC24C, SEC31A, SEC61A1, SEC61B, SEC63, SENP6, SENP8, SERBP1, SERF2, SERPINH1, SET, SF1, SF3A1, SF3A3, SF3B1, SF3B2, SF3B3, SF3B4, SF3B6, SFN, SFPQ, SGPL1, SGTA, SH3GLB1, SHMT2, SHTN1, SIRT1, SKIC2, SKIC3, SKIC8, SKP1, SKP2, SLAIN2, SLC1A5, SLC25A1, SLC25A11, SLC25A3, SLC25A5, SLC3A2, SLC4A1AP, SLC7A5, SLIRP, SLK, SLU7, SMARCA4, SMARCA5, SMARCC1, SMARCC2, SMARCE1, SMC1A, SMC2, SMC3, SMC4, SMCHD1, SMG9, SMN2, SMS, SMU1, SNAP29, SNAPIN, SND1, SNRNP200, SNRNP27, SNRNP40, SNRNP70, SNRPA, SNRPA1, SNRPC, SNRPD1, SNRPD2, SNRPD3, SNRPE, SNRPF, SNW1, SNX9, SOCS6, SON, SP1, SPAG9, SPART, SPATS2L, SPIN1, SPINDOC, SREK1, SREK1IP1, SRI, SRP14, SRP19, SRP54, SRP68, SRP72, SRP9, SRPRA, SRPRB, SRRM1, SRRM2, SRRT, SRSF1, SRSF11, SRSF2, SRSF3, SRSF4, SRSF6, SRSF7, SSB, SSBP1, SSR1, SSR4, SSRP1, ST13, STAG2, STAM, STAU1, STIM1, STIP1, STK38, STK38L, STMN1, STMN2, STOML2, STRAP, STT3A, STUB1, STX7, SUB1, SUGT1, SUMO2, SUPT16H, SUPT5H, SUPT6H, SURF4, SYNCRIP, TAB1, TAB2, TACC3, TAF15, TAGLN2, TARDBP, TARS1, TASOR, TBC1D10B, TBC1D15, TBC1D4, TBC1D5, TBCA, TBCB, TCEAL4, TCERG1, TCOF1, TCP1, TDRD6, TECR, TERF2IP, TES, TEX264, TFG, TFIP11, TFRC, TGOLN2, THOC2, THRAP3, TIMM13, TIMM44, TIMM50, TJP1, TJP2, TKT, TLE3, TLN1, TMA16, TMA7, TMED10, TMEM109, TMOD3, TMPO, TMSB10, TMT1A, TMX1, TMX3, TNPO1, TNPO3, TNRC6B, TOMM34, TOP1, TOR1AIP1, TOX4, TPD52, TPD52L2, TPI1, TPM2, TPM3, TPM4, TPP2, TPR, TPX2, TRAFD1, TRAP1, TRAPPC3, TRAPPC6B, TRAPPC8, TRIM21, TRIM25, TRIM28, TRIM65, TRIO, TRIP12, TRIP13, TRIP6, TRMT1, TRMT10C, TRMT112, TRMT1L, TRMT6, TRMT61A, TSFM, TSLIG3A, TSLIG3B, TSPYL1, TSR1, TTC1, TTF2, TTK, TTLL12, TUBAL3, TUBB, TUBB2A, TUBB2B, TUBB3, TUBB4B, TUBB6, TUBGCP2, TUFM, TXLNA, TXLNG, TXN, TXNDC12, TXNL1, U2AF1, U2AF2, U2SURP, UBA1, UBA2, UBAP2, UBAP2L, UBE2L3, UBE2M, UBE2N, UBE2O, UBL4A, UBQLN1, UBQLN2, UBR4, UBXN4, UCHL1, UCHL3, UFD1, UGDH, UPF1, UPF2, UPF3B, USO1, USP10, USP11, USP12, USP14, USP15, USP39, USP48, USP5, USP7, USP9X, UTP20, VAMP3, VARS1, VARS2, VAT1, VBP1, VCL, VCP, VIM, VMP1, VPS13C, VPS18, VPS29, VPS35, VPS37B, VPS50, VPS53, VRK1, VTA1, VWA3B, VWA8, WAC, WAPL, WARS1, WASF2, WBP11, WDHD1, WDR1, WDR20, WDR48, WDR55, WDR6, WDR77, WDR82, WDTC1, WRNIP1, WTAP, XIAP, XPO1, XPO5, XPO7, XPOT, XRCC1, XRCC5, XRCC6, XRN2, YARS1, YBX1, YBX3, YTHDF2, YWHAB, YWHAE, YWHAG, YWHAH, YWHAQ, YWHAZ, YY1, ZBTB35, ZC3H11A, ZC3H14, ZC3H15, ZC3H4, ZC3HAV1, ZCCHC17, ZFP91, ZFYVE16, ZMPSTE24, ZNF207, ZNF593, ZNF598, ZNF706, ZRANB2, ZSCAN18, ZW10, ZYX

Column: 41598_2017_11040_MOESM1_ESM.xlsx-High-confidence_Interactors-Prey
Caption: Supplementary Dataset
Genes (53): ACBD3, AMBRA1, ATP6V1E1, BACH1, BUB1B, CACUL1, CALM3, COPS2, COPS3, CRK, CTNNB1, CUL5, DCUN1D5, DDX39A, DIS3, EEF1A2, ELOB, ELOC, EPHA2, EZR, GLUL, GNAS, GPI, IPO7, IRS4, KCTD12, KNL1, NCAPD3, NWD2, OGA, PMPCB, POLR2A, POLR2H, PPM1G, PSMD12, PSMD8, RAB1A, RPS11, RTN4, SCAMP3, SEC61A1, SHROOM1, SLC25A10, SLC25A11, SLC25A6, SLC4A1AP, STAT5B, SUPT4H1, TAF15, TIMM13, TTLL12, UBAC2, WDTC1

Column: 41598_2017_11040_MOESM1_ESM.xlsx-High-confidence_Interactors-Prey_1
Caption: Supplementary Dataset
Genes (72): ACTR3, AFDN, AFG3L2, AMBRA1, AP2M1, API5, ARAF, ATXN10, CDC23, CDC7, CENPE, COXFA4, CUL5, DCUN1D5, DIS3, DLD, DNAJA3, DNAJC11, DST, ECI2, ELOB, ELOC, FANCI, FBXO21, GFPT1, GNAS, HAX1, HIGD1A, IARS2, IRS4, KDM1A, KTN1, LAS1L, LPCAT1, MASTL, ME2, NMT1, NUCB1, PDHB, PDLIM5, PFDN4, PGAM5, PNN, POLR2A, POLR2H, PPA2, RAB1A, RANGAP1, RCOR1, RCOR3, SCAMP1, SCAMP3, SDF4, SLC25A10, SLC25A11, SP1, SSR4, SUGT1, TAF15, TES, TIMM13, TIMM50, TNPO1, TTLL12, TUBGCP2, UBQLN1, WDR20, WDR48, WDTC1, YWHAG, YWHAH, YWHAQ
